Paper: PMC4820104 (part 3 of 3)
Gene lists read by software from the paper's tables and supplementary files (Rummagene). Names were converted to human gene symbols, whatever the organism studied; row order is not kept.

Column: pone.0152929.s021.docx-0-TLR2
Caption: if we include homo-oligomerization interactions that were not in our list of cancer genes (**S16 Table**)  282 Novel cancer genes.(DOCX)  Click here for additional data file
Genes (25): UBE2D2, UBE2I, UBA3, TNFRSF10B, TNK2, WDR77, TRIM24, TNFRSF11B, UBE2B, TUBA1B, TRIO, USH1G, XIAP, UBE2N, USH1C, TNFSF11, TOB1, VTN, PEDS1-UBE2V1, TNFSF10, UBE2M, WDR5, TNRC6C, TNFRSF4, TNFSF4

Column: pone.0152929.s020.docx-0-CBFB
Caption: for this study, 13 have recently been reported to frequently harbor mutations in tumors[46] (**S15 Table**)  Direct interaction partners of cancer genes that have recently been implicated as cancer genes.(DOCX)  Click here for additional data file
Genes (12): HLA-A, TP53BP1, TCF7L2, SOS1, HLA-B, KEAP1, CDK4, CDKN1B, CD1D, KMT2A, ELOC, RASA1

Column: pone.0152929.s011.docx-0-Gene
Caption: confirmed to form biological oligomerizations by PISA[43], and directly from the literature (S5 and **S6**)  Literature evidence for the homo-oligomerization of driver genes.(DOCX)  Click here for additional data file
Genes (17): HRAS, GATA3, B2M, BRAF, CASP8, ERBB2, BRCA1, CREBBP, APC, CBL, BCL2, IDH1, DNMT1, ABL1, HNF1A, FGFR2, EGFR

Column: pone.0152929.s011.docx-0-Gene_1
Genes (17): KIT, SMAD4, RUNX1, MAGI1, TP53, NOTCH1, NF1, IDH2, RET, JAK2, MDM2, NF2, KRAS, SPOP, TNFAIP3, MET, PPP2R1A
